Gene lists read by software from the paper's tables and supplementary files (Rummagene). Names were converted to human gene symbols, whatever the organism studied; row order is not kept.

Genes (20): STIM1, ANKRD36C, MUC4, CXCL8, TNFSF18, TIMM10B, IL1R1, PGM2L1, AGO4, PRKAR2B, TRIM22, TRIM5, TRIM68, RGL1, MAN1A1, MCAM, RRM1, MUC16, TRIM21, TRIM34
Column: CAM4-9-1115-s001.docx-0-Table_S1_Top_20_consistently_up-regulated_mRNA_in_BxPC-3-GR_compared_to_BxPC-3_1
Caption: the top 20 consistently upregulated mRNAs in both GEM‐resistant cell lines (Figure 6A; Tables **S1**)  Click here for additional data file

Genes (20): LRRCC1, ZC3H11A, RRM1, BIRC3, DMXL2, JMY, IKZF2, ANKRD36B, ITGB8, PGM2L1, RB1CC1, KLHL24, ANKRD36C, MUC16, TRIM21, RALGPS2, LRRC8D, STIM1, RNF19A, ZNF711
Column: CAM4-9-1115-s002.docx-0-Table_S2_Top_20_consistently_up-regulated_mRNA_in_CFPAC-1-GR_compared_to_CFPAC-1_1
Caption: 20 consistently upregulated mRNAs in both GEM‐resistant cell lines (Figure 6A; Tables S1 and **S2**)  Click here for additional data file

Paper: PMC6997050
